Source: Rummagene, which extracts columns of genes from supplementary tables. Genes are given as human symbols even where the study used another organism, and not in the table's order.

Genes (42): AHR BACE1 BAX BCL2 CASP3 CTSD CXCL10 CXCL11 CXCL8 DUOX2 EGFR F2 FN1 HERC5 HIF1A ICAM1 IFNG IL10 IL1A IL1B IL2 IL6 IRF1 JUN MAPK14 MMP2 MMP9 MYC NFE2L2 NOS2 PCNA PLAU PLD2 PRKCD PRSS1 PTGS2 RELA SOD1 SOD2 TNF TP53 VEGFA
Column: fmed-09-943681.nxml--Unnamed_2
Caption: detailed information on potential targets and active compounds in CSTRG has been given in **Table 2**  Information on 42 potential target gene-associated compoundsIL1BTNFIL6TP53PTGS2VEGFAHIF1AJUNMMP9CASP3CXCL8IL10MYCIFNGEGFRICAM1RELAFN1IL2IL1AMMP2NFE2L2NOS2CXCL10MAPK14IRF1SOD2PLAUSOD1AHRPRKCDBAXCXCL11CTSDF2BACE1BCL2DUOX2PLD2HERC5PCNAPRSS1

Paper: PMC9701735
